Paper: PMC11097483
Source: Rummagene, which extracts columns of genes from supplementary tables. Genes are given as human symbols even where the study used another organism, and not in the table's order.

Column: 12951_2024_Article_2509.nxml-Table_1-Gene
Genes (9): ACAN, CDKN2B, COL1A1, COL3A1, CXCL8, IL6, MMP13, MMP3, RPS9
